Source: Rummagene, which extracts columns of genes from supplementary tables. Genes are given as human symbols even where the study used another organism, and not in the table's order.

Genes (9): IRF6, IRF3, STAT1, IRF5, IRF1, IRF7, IRF2, STAT3, IRF8
Column: ijms-22-02662.nxml--Transcription
Caption: of signaling and chemoattractant molecules, which flexibly balance the monocyte/macrophage pro- or anti-inflammatory polarization (**Table 1**)  Major transcription factors involved in proinflammatory macrophage polarizationNF-κBSTAT1STAT3IRF1IRF2IRF3IRF5IRF6IRF7IRF8

Paper: PMC7961970
